Paper: PMC12873143
Gene lists read by software from the paper's tables and supplementary files (Rummagene). Names were converted to human gene symbols, whatever the organism studied; row order is not kept.

Column: 41598_2026_Article_35331.nxml-Table_1-Formulations; 41598_2026_Article_35331.nxml-Table_2-Formulations; 41598_2026_35331_MOESM1_ESM.xlsx-Sheet_1-Unnamed_1
Genes (6): ATP5PF F2 F3 F7 F5 F8
